Paper: PMC10110850
Gene lists read by software from the paper's tables and supplementary files (Rummagene). Names were converted to human gene symbols, whatever the organism studied; row order is not kept.

Column: fgene-14-1141058.nxml--Chromosome_location
Caption: resulting in a varying range of cohort sizes observed in different studies (Tables 2, **3**)  Genetic variants detected in genome-wide association studies (GWAS) implicated in NSCLC5q14.3DHODHHAPLN1CHRNA3-CHRNB4KITLG15q25.1TERTCHRNA5ESR111q22.23KIAA0930FLG
Genes (8): KITLG, DHODH, HAPLN1, TERT, ESR1, FLG, KIAA0930, CHRNA5
